Gene lists read by software from the paper's tables and supplementary files (Rummagene). Names were converted to human gene symbols, whatever the organism studied; row order is not kept.

Genes (19): CYP24A1 ESRRG FBXO2 FOXJ1 HOXD1 IQGAP2 KCNJ5 KLHDC7A LY75 MCCD1 MUC4 PKP1 PLEKHS1 PLLP SEMA4D SFRP5 TBXAS1 TM4SF4 TOM1L1
Column: 41598_2017_Article_10805.nxml--Gene_name
Caption: The **1**  Information on 32 candidate genesLOC100736655LOC100524949LOC100626991PLEKHS1TOM1L1MCCD1MUC4PKP1KLHDC7ASFRP5CYP24A1LOC100037974SEMA4DESRRGLOC102163753LY75TM4SF4LOC100515181LOC100151957TBXAS1FOXJ1LOC100739434LOC100624264LOC606743LOC102159370HOXD1FBXO2PLLPKCNJ5LOC100521617IQGAP2

Paper: PMC5577312
